Source: Rummagene, which extracts columns of genes from supplementary tables. Genes are given as human symbols even where the study used another organism, and not in the table's order.

Genes (14): CHUK, GRHL3, IRF6, TBP, SFN, RIPK4, GAPDH, KRT8, KRT18, EIF4B, ARHGAP29, OSR2, TBX1, FGFR2
Column: sj-docx-1-jdr-10.1177_00220345251334385.docx-2-Gene

Paper: PMC12508504
